Gene lists read by software from the paper's tables and supplementary files (Rummagene). Names were converted to human gene symbols, whatever the organism studied; row order is not kept.

Genes (6): TRPC6, TRPC3, TRPC5, TRPC7, TRPC4, TRPC1
Column: 12035_2018_Article_1258.nxml--Genes
Caption: amounts of cDNA, a set of primers for mouse TRPC subtypes, and actin (Table **1**)  List of primers used for RT-PCRTRPC1TRPC2TRPC3TRPC4TRPC5TRPC6TRPC7Actin

Paper: PMC6459797
